Paper: PMC7381173
Gene lists read by software from the paper's tables and supplementary files (Rummagene). Names were converted to human gene symbols, whatever the organism studied; row order is not kept.

Column: fonc-10-01126.nxml--Gene_name
Caption: six alternative genes were found to have shorter DMFS at high levels in TNBC (**Table 1**)  18 genes which were associated with pathways involved in metastasis and relative KEGG pathway, and DMFS analysisFZD4UTS2RPTPRJCPSF3MTHFD2LMYH11LPGAT1LAPTM4BIL1R1COL3A1ALG10BGMPPBRNASEH1UBE4BNCOA1SNRPETGM2FDFT1
Genes (18): RNASEH1, CPSF3, TGM2, NCOA1, LAPTM4B, UTS2R, ALG10B, GMPPB, FDFT1, FZD4, IL1R1, MYH11, PTPRJ, SNRPE, COL3A1, LPGAT1, MTHFD2L, UBE4B

Column: Table_1.XLS-工作表1-Unnamed_6
Caption: using the m6Avar database (http://m6avar.renlab.org). All these genes and related information were listed in **Table S1**  Click here for additional data file
Genes (85): ADAMTS3, CST1, MYOC, CDV3, PTPRJ, OR5AK2, FCN2, COX8C, TGM2, SUCO, LPGAT1, FZD4, FAM86B2, CYP2C19, TRMT112, AEN, SNRPE, KLHL26, FAM227A, CPSF3, KRTAP24-1, RNASEH1, COL3A1, TNIK, EXOSC9, GOT1, ATP1A2, MBNL1, OSTF1, EVA1A, GBX1, IRX2, SLC43A2, LENG8, OR4F21, RRAS2, GBX2, TOMM7, NAV1, PTRH2, HILPDA, NEUROD4, UTS2R, ELP4, LAPTM4B, CMTM8, PAXIP1, MTHFD2L, PDLIM2, MCOLN2, AFP, CYP27A1, RTN2, UBE4B, FAM149B1, IL1R1, COQ10A, WDR13, LUZP2, FHL1, NCOA1, ALG10B, TNMD, ENDOU, FAM171A2, GLYATL1, POU3F4, HSPB6, SPMIP3, AOPEP, FAM110C, ZNF45, ACP2, SYCP1, ATP6V1G3, SLITRK5, SAP30L, FDFT1, MYH11, MAGEA10, ATP7A, GMPPB, ANKAR, CD1C, HELB
